Paper: PMC9250589
Source: Rummagene, which extracts columns of genes from supplementary tables. Genes are given as human symbols even where the study used another organism, and not in the table's order.

Column: v1.xml-Table_3-Protein_names
Genes (11): ATF6, SLC7A11, ACBD3, ATF4, EDEM1, GAPDH, DDIT3, TRIP11, TFE3, GOLGA2, ARF4
